Gene lists read by software from the paper's tables and supplementary files (Rummagene). Names were converted to human gene symbols, whatever the organism studied; row order is not kept.

Genes (5): RPL7A, DUSP6, CDC73, ANG, CRCP
Column: main.nxml-Table_1-Protein

Paper: PMC11133811
